Paper: PMC7013065
Source: Rummagene, which extracts columns of genes from supplementary tables. Genes are given as human symbols even where the study used another organism, and not in the table's order.

Column: CAM4-9-1419-s010.doc-0-Table_S5_Univariate_and_multivariate_analyses_of_prognostic_genes_on_overall_survival_for_patients_undergoing_FOLFOX_therapy; CAM4-9-1419-s008.doc-0-Table_S3_18_DEGs_were_identified_via_microarray_meta-analysis_and_used_in_the_prediction_models
Caption: of survival as well. First, we performed the univariate Cox regression in http://www.ncbi.nlm.nih.gov/geo/query/acc.cgi?acc=GSE28702 (Table **S5**)  Click here for additional data file
Genes (17): APPBP2, CCDC124, DRAP1, EML3, ERN1, GCDH, HELZ, IRF7, LSS, LYPLA2, MLKL, PKP3, PPP1R7, RNH1, RPS6KB1, TSPAN17, WASHC4
